Paper: PMC11001648
Source: Rummagene, which extracts columns of genes from supplementary tables. Genes are given as human symbols even where the study used another organism, and not in the table's order.

Column: mmc1.xlsx-Sheet1-Unnamed_3
Genes (46): ABCC2 ALPI APOB BMP6 BTN3A1 CCL25 CD55 CDSN CEACAM18 CLDN15 CMKLR1 CPS1 CREB3L3 ERICH4 FADS2 FH FHIT GCNT3 GSTA1 GSTA2 H3C10 HTR1D IL17A IL22 IL6 LGR5 LRFN5 MTTP MUC2 OTC PAX5 PCLO RBP2 RERE S100A8 S100A9 SEMA6D SLC2A2 SULT1E1 SYNE2 TGFB2 TGFBR1 TGFBR2 TM6SF2 TMPRSS15 ZSCAN16
